Paper: PMC8419169
Gene lists read by software from the paper's tables and supplementary files (Rummagene). Names were converted to human gene symbols, whatever the organism studied; row order is not kept.

Column: JCMM-25-8390.nxml--Hub_gene; JCMM-25-8390-s001.doc-1-Gene
Caption: found to be significantly associated with their corresponding genes' expression (Figure 5C and Table **3**)  Details of the differential methylation sites and corresponding genesEPHB3QSOX1S100A6SORBS2UNC5CL
Genes (6): EPHB3, RPS6KA6, SORBS2, UNC5CL, QSOX1, S100A6

Column: JCMM-25-8390.nxml--GeneSymbol; JCMM-25-8390-s001.doc-0-Gene_Symbol
Genes (5): SORBS2, UNC5CL, QSOX1, EPHB3, S100A6
